Paper: PMC7946914
Gene lists read by software from the paper's tables and supplementary files (Rummagene). Names were converted to human gene symbols, whatever the organism studied; row order is not kept.

Column: 41467_2021_21623_MOESM8_ESM.xlsx-Sheet1-Protein
Caption: Supplementary Data 6
Genes (49): HNRNPD, CELF1, RBM39, IDE, PABPC4L, NUFIP1, TPGS2, EIF1AX, CNOT1, KHDRBS2, SMAD4, ETS2, A1CF, UBA2, DDX21, EEF1B2, RBM11, FUBP1, STAU1, CAPNS2, DCTN6, DICER1, FBL, ITPA, HNRNPCL1, RPL5, NSUN2, SF3B1, BRCA1, CNOT9, CDK4, NOVA1, DCP1B, DDX3X, RARS2, TDRKH, EPB41L5, CHMP3, U2AF1, YTHDC2, BARD1, CRNKL1, CCIN, BCLAF1, SMAD3, DDX50, PCBP1, RBFOX1, SRSF2

Column: 41467_2021_21623_MOESM3_ESM.xlsx-Cloning_primers-Gene_name
Caption: Supplementary Datas 1
Genes (36): BARD1, CNOT9, RPL10, EIF1AX, TDRKH, A1CF, DDX3X, SF3B1, CSRP1, RARS2, SMAD4, RBM11, DICER1, RBFOX1, FUBP1, BCLAF1, IGF2BP1, UPF2, DDX50, RPL5, RBM39, DIS3, HNRNPCL1, KHDRBS2, SRSF2, NUFIP1, CNOT1, PABPC4L, CRNKL1, EEF1B2, KPNB1, BRCA1, YTHDC2, NOVA1, DCP1B, U2AF1
